Paper: PMC7099418
Source: Rummagene, which extracts columns of genes from supplementary tables. Genes are given as human symbols even where the study used another organism, and not in the table's order.

Column: wound.2019.0968.nxml--Abbreviation
Caption: information including protein ID, description of protein, Zq values, and p-values are given in **Table 2**  Differentially expressed proteins identified by tandem mass tag labeling in pressure ulcer tissue and control tissueCOG6ANT3APOA2FINCIC1VTDBCFABA2MGITIH4KAINTTHYCO3APOBHPTAPOA1CFAHMCM6PON3HEMOE9PGZ1MXRA5LASP1RCN3FKB10MAP1ACO5AACTKNG1HEP2CO5A1P4HA2BICD2ASPNIKIPCABP7FBLN1CO8BCOCA1P4HA1CBPB2PEDFCHM1BTRFEAPOC1FKBP7SAA4CO4BA1ATNPT2CIGHG1C4BPACERUPDIA5STAR3SERPHCFDP1BGH3CNN3CALD1CSPG2IGLC2APOC3P3H1HV307GPX8CH3L1Q5TCU3ARK72IDERCN1APOC2TSP2FETUBRRBP1AINXTAD2A
Genes (47): C4BPA, MRS2, LASP1, FKBP7, ASPN, SERPINA1, MXRA5, THBS2, MSH2, RRBP1, APOB, APOC1, SERPINF1, GPX8, CFDP1, BICD2, MAP1A, PON3, CNN3, PDIA5, ERVMER34-1, CALD1, COG6, APOC2, RCN3, ITIH4, APOA2, VCAN, SLC25A6, P4HA1, CFB, IKBIP, FETUB, IDE, MCM6, FBLN1, CABP7, SLC34A3, RCN1, APOC3, APOA1, P4HA2, SAA4, SERPINA3, P3H1, KNG1, FN1
